Source: Rummagene, which extracts columns of genes from supplementary tables. Genes are given as human symbols even where the study used another organism, and not in the table's order.

Genes (6): IL4, IL1B, IL10, TNF, IL6, IL17A
Column: Data_Sheet_1.DOCX-3-Cytokine
Caption: present study. Based on previously described sequence-specific primers and probes for cytokine relative quantification (**Supplementary Table 1**)  Click here for additional data file

Paper: PMC7193537
